Paper: PMC3761091
Gene lists read by software from the paper's tables and supplementary files (Rummagene). Names were converted to human gene symbols, whatever the organism studied; row order is not kept.

Column: 109_2013_1063_MOESM1_ESM.pdf-0-Gene
Caption: the QIAGEN Shredder and RNeasy Mini Kit (QIAGEN) following the manufacturer’s protocol. Total RNA (**1**)  (PDF 3,772 kb)
Genes (11): ANGPT1 CXCL10 PGF CXCL9 CXCL11 CCL5 VEGFA CXCR4 ANGPT2 KDR CCL2
